Paper: PMC8632253
Source: Rummagene, which extracts columns of genes from supplementary tables. Genes are given as human symbols even where the study used another organism, and not in the table's order.

Column: Data_Sheet_1.docx-1-Gene_Name
Caption: research staff of the institute (median age, 61 years; age range, 44–63; 58% male; **Supplementary Table 1**)  Click here for additional data file
Genes (8): ATP5F1B GNB1 GRB2 PRDX6 TPM4 YWHAE YWHAH YWHAZ

Column: fcvm-08-779073.nxml--Unnamed_3
Caption: image of protein spots with significant alterations in COVID-19 patients compared to controls (see **Table 3**)  2D-DIGE-identified proteome alterations in platelets from COVID-19 patients compared to healthy controlsGene nameITGA2BTALDO1ANXA5PDIA6F13A1PAFAH1B2PARVBENO1NAPAEIF4A1CAPZA2CALM1PDIA1
Genes (13): ANXA5 CALM1 CAPZA2 EIF4A1 ENO1 F13A1 ITGA2B NAPA P4HB PAFAH1B2 PARVB PDIA6 TALDO1
